Paper: PMC9975169
Gene lists read by software from the paper's tables and supplementary files (Rummagene). Names were converted to human gene symbols, whatever the organism studied; row order is not kept.

Column: Table1.XLSX-Table_S7-Unnamed_3
Caption: Click here for additional data file
Genes (8): ABCG1, CPT1A, PHGDH, SLC1A5, SLC43A1, SLC7A11, SREBF1, TXNIP

Column: Table1.XLSX-Table_S9-Unnamed_4
Caption: Click here for additional data file
Genes (11): ABCG1, CPT1A, DHCR24, PHGDH, RNF145, SCD, SLC1A5, SLC43A1, SLC7A11, SREBF1, TXNIP
